Gene lists read by software from the paper's tables and supplementary files (Rummagene). Names were converted to human gene symbols, whatever the organism studied; row order is not kept.

Genes (13): IFI27 IFIT5 IFIT1 DHX58 IFIH1 DDX60 IRF7 IFITM3 IFI44 ISG15 IFITM1 DDX60L IFI6
Column: mmc2.pdf-3-DDX58; mmc2.pdf-3-DDX58_1

Paper: PMC12492037
